Gene lists read by software from the paper's tables and supplementary files (Rummagene). Names were converted to human gene symbols, whatever the organism studied; row order is not kept.

Genes (45): ZRSR2, HNRNPLL, SRSF11, SRSF1, HNRNPD, RBFOX2, PCBP1, SRSF5, SF3A1, HNRNPR, SRSF4, FUS, RSRC1, SF1, ARL6IP4, SRSF3, HNRNPM, LUC7L2, HNRNPH1, HNRNPUL1, CLK3, SF3B1, PRPF8, CLK4, HNRNPU, ESRP1, PRPF40B, SRSF2, SRSF9, PHF5A, HNRNPH2, U2AF2, CLK1, CLK2, HNRNPF, SRPK2, SYNCRIP, SREK1, SRSF7, HNRNPDL, PTBP1, HNRNPAB, SRPK1, SON, ESRP2
Column: elife-59654-fig1-data1.xlsx-Source_Data_1-Source_Data_1_Rotational_Gene_Set_Analysis_ROAST_results_Tumor_verus_Input_P1; elife-59654-fig1-data2.xlsx-Source_Data_2-Source_Data_2_Rotational_Gene_Set_Analysis_ROAST_results_In_vitro
Caption: our dataset to a rotational gene set analysis (Wu et al., 2010; Figure 1C, **Figure 1—source data 1**)  Rotational Gene Set Analysis (ROAST) results: tumor versus input (P1)

Genes (56): SREK1, CLK4, PRPF8, U2AF1, SF3A1, SRSF12, SYNCRIP, SRSF2, U2AF2, HNRNPM, HNRNPK, CLK2, SRSF5, SRPK3, HNRNPUL1, SF1, PCBP1, SRSF4, HNRNPLL, HNRNPL, SF3B1, PTBP1, HNRNPH2, HNRNPAB, HNRNPDL, SRPK1, HNRNPU, SRSF3, HNRNPA1, HNRNPH1, SRSF11, FBLL1, SON, HNRNPC, LUC7L2, SRSF1, PHF5A, RSRC1, FUS, CLK3, RBFOX2, ARL6IP4, HNRNPR, SRPK2, ZRSR2, CLK1, PRPF40B, HNRNPF, ESRP1, SRSF9, HNRNPD, SRSF7, SREK1IP1, SRSF6, ESRP2, HNRNPA0
Column: elife-59654-supp1.xlsx-Suppl_File_1-Unnamed_2
Caption: shRNAs targeting 102 core and auxiliary splicing factors, meaning 3–5 shRNAs targeting each gene (**Supplementary file 1**)  Table of shRNAs and sequences used for pooled screens

Genes (2051): SP6, LRRC37A3, NUSAP1, LONRF2, GRK1, MND1, CDC25A, SFTPA2, DNAH14, PADI2, LONP2, CD58, DPYD, ACE2, PEX11A, RECQL, TAF9B, USP28, DICER1, NOL10, OGDHL, ATP6AP2, STYX, PHKA1, LRRC8E, SFRP1, LAPTM4A, SLC39A14, PALLD, TRPM5, NUF2, H2AX, PPP1R14C, IQGAP3, L3HYPDH, C11orf52, WFS1, NCK2, CEP44, RIT1, NT5M, DIP2B, CBR4, CA4, TLCD3A, SFT2D3, GNG4, MTX2, CLCN5, FHDC1, RELL2, ELAVL2, MIOS, STK38, SQSTM1, FGFBP3, ACTR6, VCX, APOBEC3B, POLR1F, DUSP6, ZNF300, TROAP, PNLIPRP3, TNFRSF19, KLF4, SAPCD2, FERMT2, POLE3, HNRNPD, ADAP1, GSK3B, PSMD12, GSTA1, MYBL2, PARP8, EEPD1, SERTAD1, SEMA6D, CENPW, MAF, WNT10A, MORC4, TOB1, ANGEL2, TSC22D1, ZNG1B, RORB, KATNBL1, WDR31, SLC38A1, PLAT, ATP6V1H, CHM, PRMT9, SGSM1, SLFN5, ZNF616, ETS1, PHLDA2, TSPAN4, CPAP, TSEN15, SLC39A4, ZNF852, OFD1, TMX4, PLA1A, PTPRM, PROC, DECR1, JUN, GABRA3, ATP8A1, PTPN1, CHCHD10, PGRMC2, RBM24, TAOK3, GPC6, ARHGAP10, TAF13, MYB, SH3PXD2A, H3C14, MGAT4A, COPS4, SLC1A5, VEPH1, TCF19, ZDHHC15, NAA20, FMR1NB, SUCLA2, AGPAT1, USP1, PDRG1, CEP192, TMEFF2, ATP6V1A, ARHGDIB, SLC25A36, B4GAT1, POU3F2, ERICH1, PINX1, C6orf120, BEND3, SEC11A, ANG, H2BC26, ANKRD2, DUSP12, DEPTOR, TNNT1, PLEKHM3, RORC, KRT19, MOCS1, VEGFA, KPNA6, ARHGAP35, SLC18B1, ZNF304, TXNRD3, MID1, NEDD1, MPZL3, GRAMD4, CCNB2, AKNA, ACVR2B, ZNG1C, GPAT3, THOC3, PGAM1, FASTKD2, USP33, TULP4, WNT3, LRBA, RHOV, MSMO1, CEPT1, DUSP5, DESI2, DBNL, TMTC4, MAP3K20, AJUBA, ATP7A, H2BC15, UHMK1, KNDC1, XXYLT1, PPIH, CXXC5, PRKAA2, NAT10, CARS1, ZNF138, FAH, XNDC1N, NRTN, MCM7, UBQLN1, STK33, TSC22D3, CAMK2N1, CYREN, CYTH3, TUBB8B, ZNF256, MACROH2A1, NKD2, HMBOX1, MOCOS, CTSZ, MEST, INPP4B, HES1, RIT2, CBLN2, KDM4D, KAZALD1, PASK, DPP4, MSRB1, ABCB8, PFN2, IFRD1, POLA2, RRAS, PRKN, SLPI, STK17B, FBXL14, OGFRL1, FGFR1, USE1, BCAS4, GALNT12, KCNJ4, CTSA, KIF27, LAD1, CHRNA5, ENO1, SLC35A5, MEN1, AGXT, PPM1M, ATP6V1B2, TBC1D5, SPATC1L, TICRR, ADH1C, LRRCC1, KCNS3, ANXA6, ERI3, HHAT, SMIM30, NCBP2AS2, HINT2, MMP10, TAOK2, NUCB2, RILPL2, DSG2, PITPNC1, PPP6R1, ARHGAP18, POGLUT1, KSR2, IFITM3, TMEM14B, ZNFX1, DNAJC12, CYP39A1, ZNF264, NUDT11, SYNGR3, RRM1, SNX7, LDHA, CBY1, PITPNA, ZNF329, GRB2, STOML1, NAA35, TMEM11, CDC45, SLC13A4, PSAP, CITED4, BICD2, RBBP8, GPT2, EPN1, MMS22L, DEF8, CIP2A, BRPF1, PRPF3, RET, CDC25B, ZNF407, LPCAT3, EHHADH, ADM2, BNIPL, ANK3, MAGEA12, CERS4, TNFRSF12A, THEM6, H2AC13, CHAC1, PCYOX1L, CCDC134, CHRNA7, PEG3, MINPP1, RASSF3, HOXC13, ZNF532, HES6, PSMC1, NSUN6, RNASEH2B, THOC6, CCDC144A, MARCKSL1, STRBP, BRDT, NDUFA8, DGUOK, SLC25A6, AJM1, SDF4, ATOSA, ITGB5, DCPH1, TMEM41B, RNF146, CIAO2A, SEC23A, ETFA, UGT2B15, COPS8, EIPR1, LDLRAD3, SOX4, SSU72, ZNF143, ZNF714, ENHO, DCAF4L1, BCAT1, ZNF728, NAP1L1, DUSP10, FOS, NAF1, HYAL2, SHMT2, E2F2, FERMT1, TMEM218, GOSR2, PDZK1IP1, TSHZ1, ACSL4, ISOC2, CDH7, WDR37, MTHFD1L, CDK18, MKLN1, GET3, DPH5, FIS1, ELP1, IP6K2, FOSL2, PANK4, ASPNAT, DEPDC1B, ISCA1, SCD, SLC7A2, GINS3, SECISBP2L, ZBTB46, LMCD1, SLC39A11, EXOC4, ATOSB, STK24, FARS2, STX2, GOLGA3, AFAP1L2, GNAI3, LIG1, QPRT, HSPB8, TRDMT1, CLTRN, EXO5, RANGAP1, SMKR1, TOMM40, AP1B1, SLC25A5, AMT, ATP2A1, TMEM62, GRAMD1C, SRPRB, LNX2, IER5L, GPX4, COX6C, C8orf82, PTPRR, GLYATL1, GNB4, SPART, RHOB, MLX, CINP, GPRC5C, ZNF292, ABTB2, SUV39H2, BAMBI, DNASE2B, CRABP2, FZD9, CDT1, GYG1, IRF1, CMPK1, NR2F1, FKBP5, ORC5, FLNB, SLC16A3, PXN, CACHD1, DDB2, IGFBP5, SEC24C, TEX264, CCDC57, CMBL, COL7A1, PRSS1, CST1, PLOD1, HAUS4, MAP4K2, TBKBP1, IGSF9, DTL, ARPC3, INTU, SLC25A20, MAB21L3, CHST12, CRK, GALK1, NEDD4, ADRA2C, REEP3, ARG1, LAMP2, DIPK1A, SLC35G1, SDC3, PLPBP, BAG3, SNX12, ALDH1A2, ANKRD10, SLC37A1, MB, TMEM74B, NRBP1, IL10RB, ATP6V1G1, PLEKHA6, IER5, DHRSX, SNRNP200, H4C8, ZNF124, INSIG1, HSP90AB1, GBP2, OSBPL6, GINM1, CAMK2D, DDX60, ADGRV1, UFL1, H2BC5, HIKESHI, CDC42EP2, BBS4, SPNS2, NPTN, PCMTD2, VPS18, SYTL1, H2BC12, ZNF66, UBXN7, PLCB3, FAF2, SNX1, FURIN, OR8G3, C5orf15, H4C11, SLC7A11, BCL7C, FUT1, KPNA3, LIPH, PCSK6, STK32A, TMEM209, H2AC7, CCNB1, ZPLD1, REEP4, AIDA, COLEC12, NOP9, SPATA6, CKAP2L, TMEM38A, ZNF485, IPO5, STXBP6, KCND2, ZNF782, CCDC126, ZNF33A, GLDC, UBLCP1, SMCO4, AGO3, KRT75, TSR2, ZNF711, CAMKK1, ATG3, MUL1, SRGN, SPDL1, HSPA5, TPBG, CEP41, SLC25A15, IL23A, NUP54, WBP2, SLITRK6, CNTLN, GTF2H2C, MDK, VAMP7, CEBPB, LASP1, HCFC2, RGS4, DCUN1D4, SAYSD1, PMM1, VSIG10L, LIMS1, DPYSL2, UGT2B10, CENPH, NCALD, FOXD4, FIBIN, KLHL1, GLUD1, RAD51AP1, CEP78, C5, ACOT2, SAE1, FANCF, UHRF2, ABCA1, CYP11A1, ANGEL1, SSBP2, MYBPC1, GAPVD1, C8orf33, SLC29A2, MELK, ZXDB, PCDHB13, TBC1D32, CSTA, THAP1, GLRX2, ABRACL, H3C13, CA12, TMEM219, MRE11, GPD2, LIMCH1, DHDDS, CCM2, TYRP1, ANXA9, CCDC85B, ORMDL3, TCEANC2, SCARB2, NR2F2, CDC42EP3, TMEM50A, TRAF5, FAM168A, SIRT5, COX7C, SLC7A5, GSTA4, PLA2G2A, CENPK, EIF4E2, DNAJC18, CMYA5, CD59, CLDN8, POLE4, ELOC, TBC1D15, TBC1D1, RBP5, RHBDD2, ZFP2, ACLY, PTK2B, TMEM260, SAT1, PLS1, MYOM2, TMED10, P4HA2, KLHL20, ECT2, LMO2, CENPM, STEAP2, TWF1, TM9SF4, CLIP1, SYAP1, SDCBP2, FAM110D, FLOT2, BBS12, PSMD6, ANAPC4, SLC7A1, TMEM129, MED15, PLPPR2, ASF1B, OTULINL, FAM3A, SAMD1, SNX9, ENOX1, EFNB3, KDM7A, SMN2, TMEM245, BRIP1, MYRIP, KDM1B, ZCCHC7, BRSK2, APOF, CEP89, CCDC28B, DIPK2A, CLDN4, DGKH, FZD8, TBL1Y, NETO1, RTCA, SLX9, H2AZ1, YPEL2, NRGN, RCC2, RFC3, APLP2, RANBP3L, ALDH3B2, ATP5PB, GOLGA2, C9orf40, LRP11, ZFP90, KIF4A, PPIF, TCTN2, RIMKLA, PHF7, CEP170B, CTBP1, UBE2J1, KIF14, FAM120C, FGFRL1, AFTPH, CYB5R1, PMS1, STC1, IL1R2, RAB12, PLPPR1, CDK5RAP2, DTD1, MAP2K4, PTPRG, LHFPL2, AURKA, GUCY1B1, MPC1, CUEDC1, TSPAN12, THYN1, ADAM32, WDR35, ZNF215, RPF1, SIDT2, CRLF3, INHBB, HTR2C, ADD1, GNG10, ARRDC3, ZC2HC1A, GZF1, TTC13, ZNF737, ST3GAL4, H2AC6, TSKU, MRPL54, GASK1B, CCNE1, FAHD2A, FAM168B, PRSS22, TFG, RNF128, BIK, SEPTIN10, ZNF425, SORD, TPRG1L, HAGH, CAPN15, ZNF724, FAM20B, RBM12, KRABD5, ANXA11, UBA7, PTGS1, PRSS27, SPRED2, ZSCAN18, IDH3B, RHBDL1, IDI1, PLEKHA8, PLEKHB1, UBE2C, PARD6B, DEPDC1, TMEM81, ANKRD31, RFLNB, RARA, HMGCS2, ZNF652, MEF2C, TTYH3, PSPH, DDX23, CADM2, DZIP1L, CCDC71L, NUPR1, DHRS3, EIF2AK4, VWA2, PLCH2, TMTC1, WASHC3, OSBPL1A, HK2, SHISA2, COPG2, TBX2, GAPDH, ASPSCR1, QRICH2, SYCE3, ELOA, RABGEF1, SLC4A4, ST3GAL5, EMC10, SMAD9, HMGN4, MET, CRISPLD2, GALNTL6, H2AC20, MTAP, PRPF18, DGAT2, HMGCS1, ZNF25, RASL11A, PPDPF, ETF1, RNF20, ATG4A, PRXL2A, SEMG1, GEMIN2, OTUD1, PHF23, WWOX, FAM50A, TIMELESS, RETREG1, ERBIN, TAF4, PFKFB4, KIF15, AIFM2, SPIN4, PPP2R2A, DAPK2, EFCAB12, SLC25A19, RPS6KB2, TOLLIP, TYW3, STMN4, DDX11, ACTR2, BCL2, ERLIN1, ZC3H12A, DNMT3B, ALDOC, CAMK1D, HSF2, CCNC, CFAP20DC, ERRFI1, ZNF625, ZNF185, MAPRE1, TRIM38, PTRH1, ABCC6, ZNF362, HYAL3, SAMD12, CEP43, RNF40, FADS2, AFAP1, PPP1R15A, GALNT7, PRKAB2, SGO2, GPR176, ZFP14, CRIP2, ZBTB16, ACSS2, AMER1, CREBRF, GTF2A1, TTR, B3GALT9, SUPT5H, ACADVL, EOLA2, PPP3CA, ENTPD8, AKR1C3, SLC33A2, TTC39A, RHOC, CGRRF1, NEIL3, SERGEF, WBP1L, LMBRD1, ATP23, PAQR4, TUFT1, LIMA1, ULK2, CDKN2C, NAP1L2, PALMD, ERO1A, EIF4EBP2, SAMD9, ZNF729, HIPK1, SMIM7, BOD1, AIF1L, CEBPG, IFNAR1, DNAJC3, MAB21L4, ST6GALNAC1, E2F1, C14orf93, ERVH48-1, SARS1, NSF, EDEM1, PHF19, CCDC171, TFDP1, THNSL2, PITHD1, GDPD1, MIX23, SDE2, GPR158, GFOD1, DNAJC1, YBEY, RELL1, CHRM3, DENND5A, LIG4, BMP2K, ITGB6, ZNF354A, RAB18, RPL10L, HLA-A, TMEM127, ARMCX3, FAM86B1, C1orf210, PIK3R3, SLC30A9, C1orf74, SYTL2, ERC1, SYNJ2BP, ST6GAL1, STARD10, SLC44A1, ANTXR1, AKR1A1, TET1, SLC1A3, HECA, ALDOA, HOXA6, FAM47E-STBD1, H2BC18, NREP, DUSP19, GPR137B, CGNL1, ARHGAP5, HLA-DQB1, TMC6, TIMM10, SLC1A4, U2AF2, PCDHB5, SDC2, FDFT1, KRCC1, FAM185A, APPL1, WDR62, AKAP7, EAF1, FBL, SH3BP5, MAN1A1, LRRC61, AMACR, HMMR, RP2, ASNS, BCCIP, HDAC6, ELL2, DUT, HNRNPA1L2, ENTPD3, MECR, DSEL, COBLL1, ADRB1, PLOD2, LONP1, CFD, PSMB2, APOOL, BTN3A1, SLX4IP, TMPRSS6, SNRNP27, SRP54, MAPK12, ENOX2, PLAAT4, PRMT6, MAP3K14, CEP135, TRIM68, GATB, SMC6, YPEL3, MTHFD2, USP40, PGLYRP2, UBE2E2, ZFP69B, PRIMPOL, CCDC146, PAK1IP1, DDX3Y, PIK3R1, ASPM, TIMM21, PCDH17, CCPG1, PAK1, TGM3, KIFBP, SLC22A23, EDA, TUB, PAPSS1, CSRNP1, RALB, ZNF257, VPS37C, BCL2L12, ATXN7L1, CPNE2, ZNF708, RASA3, ACAA2, NUDT3, WDR45B, MACO1, DCAF16, DEGS2, REXO2, E2F8, SCD5, ZCCHC18, PPARGC1A, CORIN, DARS2, WDR1, NT5C, SLC2A13, LDHB, MMP13, YARS1, RNF157, ROBO3, TIGD4, HOXA1, ZUP1, ZNF502, SERPINB6, YRDC, AOC2, CASP4, GMPR2, NHERF1, CSE1L, PKM, EIF4E3, CMPK2, MT1X, TNS3, SQLE, RCN1, CCDC25, PJA2, KIF24, RNASE4, DHCR7, HEY2, RMDN3, IKBIP, ZNF732, NUP210, IL17RB, TBC1D16, TMEM175, GPR180, KBTBD11, ACE, HELLS, AK2, PMAIP1, UBQLN2, FGL1, CKS1B, RYK, ARHGEF9, TMEM181, GOLPH3L, NRXN1, MCRIP2, TOMM40L, FAM13B, IGSF3, PRLR, RUMY4, BST2, PCDHB8, LDOC1, LTF, SH3GL3, SPRYD3, MAD2L2, TNFSF10, MYO1E, SIPA1L2, TRIM2, SDC4, COL5A2, TEX30, CCDC85A, IFI27L2, FANCG, ZNF275, SLC16A9, RNF223, CCNA1, SLC39A8, MAGOHB, ACO2, PI4K2B, RRM2, RAB10, MANEA, CCDC15, ZNF675, AP2A2, GASK1A, SH3BGRL, MAPK11, UQCRC2, HADH, CDC20, ZNF718, SERPINA3, COL17A1, ZNF726, TAX1BP1, CDH15, CIMAP3, ZNF548, FGFR2, BRCA1, EIF2B2, OSBPL11, TMEM184B, AFF3, TMEM184C, ALDH2, TMSB15A, NUDT4, PLXDC2, SCYL1, GLB1L2, NFE2L3, H2AJ, C2orf76, IL1RAPL1, KLK3, BCL11B, LAMTOR3, METTL8, GUK1, MXD3, NFRKB, KPNA2, FGF7, IMPDH1, SCML2, AGO1, POPDC1, ATP11B, KLF6, GGH, CYP4F11, CHEK2, CALR, MACIR, MAFB, ZYX, ITPA, DDC, MYH9, CYP2C19, DNPH1, SMIM10L2A, LRPAP1, SLC26A6, FBXW4, ERFE, CTNNAL1, SCLY, DUSP4, CDCA8, EZR, SPATA17, MOSMO, LAMTOR4, FTCDNL1, FANCC, CADM1, PAXIP1, HBEGF, ZNF85, TAS2R30, GDF15, SCART1, ADIPOR1, BRCA2, LINGO3, DIO3, TFRC, ZBED4, TLK1, FAM120B, COQ10B, GCFC2, CDH26, ACTR8, EIF1, FSBP, NECTIN1, EXT2, NUP93, RAP1GDS1, C1orf159, NBPF1, CCDC7, IK, HIGD1A, KIF3B, GUF1, CHPF2, GLIPR2, SLC10A5, CENPE, LGMN, PRIM2, HEPACAM, BEND4, ZNF600, POLR3G, NPM3, ACP6, PROS1, ZCCHC9, DIAPH3, SCG5, MAP3K5, SERPINI1, AGR2, OTUD3, VPS25, EIF4EBP1, PHGDH, C11orf68, ZNF501, HDAC4, ATP6V0B, RAI2, FANK1, RTL8A, MAT1A, CREB3L1, PTS, MBLAC2, LRRC31, ZNF454, RTN4R, SUPT3H, CD55, GPNMB, ZNF786, PRPS2, BRCC3, NDUFAF2, ATP6V1C1, FBXL13, ABHD17C, PDHX, PLA2G4A, TMEM116, ZGRF1, STMN1, FBXO5, FXYD5, GPX1, ARID4B, SPINT1, HSD3B1, BBS9, NLGN1, CENPF, BCKDHB, CRY2, ALG10, SLC13A3, ACSL5, CDC14A, MFF, RELCH, KIF11, P4HB, SALL4, TFPI, PREP, HOXB9, POLK, IGFBP3, KRABD4, ZNF334, PMP22, FBXW5, MTA1, LGI2, RTN4, WDR91, PGK1, TXLNA, UBXN2B, CAB39L, PRAC1, GLCE, USP42, LRG1, THNSL1, TOP2A, FGF21, ELF3, CAP1, TMEM45B, YWHAH, SRP14, DENND1B, ZNF253, FRMPD2, THRB, PLIN3, H2AC11, TGFBR2, GABPA, FSCN1, DIAPH2, NIPSNAP2, GMNN, USP43, HOXC9, MYLK, SLC35F5, DZIP3, ZNF76, PSAT1, ADSS1, C1orf116, ORC1, PGBD5, SLC61A1, MANBAL, POLR1D, DNAJB5, ZNF398, PEX11B, CCDC106, GTF2B, VGF, ZNF354C, OSR2, CLTC, CCDC6, GGCT, FNDC3A, ASMTL, SUSD4, ZNF92, H3C4, CYC1, EXOSC8, FAM107B, H2BC4, NRARP, SLC26A1, BANK1, COPS2, DMBX1, MSH5, TMPRSS2, GSTO1, RBM33, TRDN, PPP2R1B, PAFAH1B2, NALF2, PDIA4, SHROOM1, ZFYVE9, CDK8, IMPA2, SMC2, PDE3B, USP18, SELENOF, NEU1, MEX3D, OPRK1, MAP2K1, ABHD3, ING4, TMEM50B, GRAMD2A, SKA3, S1PR3, FFAR2, HTRA1, LPAR3, NPY1R, DUSP3, RNF6, TUBE1, BTG2, NUP35, BRI3BP, E2F3, DZANK1, H2AC21, FZD6, SLC35A3, LRATD2, SLC6A19, ACAA1, SLC52A3, EPHA6, SLC35B3, MAP6D1, PPP2R5A, MPV17, TFF3, NDUFV2, PARM1, APOL3, CDH24, PROSER2, NDC1, PPARG, ALS2CL, RRP8, NME5, LRRC49, NEDD9, RPS4Y1, ZXDA, POLR3A, SBDS, IPMK, ZDBF2, PAIP2B, ZNF367, ACOX3, SNCG, ANP32B, SLC41A3, BNIP3, U2AF1, ZBTB26, GAN, PKIG, KLHDC7A, RAB9A, NUDT16, UGT2B4, STK39, ANKRD40, KIF22, ATP6V1F, CC2D2A, COPA, GARS1, NUDT4B, TES, TTC32, CAMK2G, BEX4, ASS1, CDKN1A, SLC6A9, PCDH11Y, GRN, TTC39B, KDF1, MRPL11, RASSF1, BCOR, PPP1R2, PLA2G3, STK32C, ESYT2, SLC2A6, VAPB, MME, SMPD1, SLC16A14, H1-10, STOX1, NAIP, CAPN5, DNAJB4, POC1A, TVP23B, GCNT2, ZBBX, FUCA1, DPY19L1, ACBD7, CDCA7L, WDR26, ANKRD45, MAP2, FBXL4, RNASEL, RSPRY1, PMVK, ACOT8, HPN, CX3CR1, HEXA, ADCY10, PTPRK, DNAL1, DNAJC10, ITSN2, BEST4, UQCC4, FBF1, USP54, EZH2, PFKFB3, H1-4, KMT5B, BIN1, VWA1, OXCT1, HGSNAT, KLHL29, MMP7, NECAP1, NECAP2, RANBP2, EIF2B1, SCARA3, B3GNT2, CYP1A1, GTF3C6, LYAR, H4C3, APLP1, ZCCHC24, FBLN2, NDRG1, DDX39A, FAAH2, SCFD1, STBD1, SLC22A3, DNAH5, HPCAL4, RPA3, ATP6V0A2, ZNF627, RNF167, ATP6V1E1, ZNG1E, CADPS2, RASSF2, PARG, SAMD8, ZIC5, STK3, GNPDA1, NADK2, CD99L2, MARCHF3, ITPR1, CYP4F12, SRI, CATSPERB, TMEM163, ZNF273, MALT1, HEXIM1, RAMP1, GTF3C1, STC2, EFNB2, SGK2, GPR161, NMRK1, ALDH1A3, H2BC13, MERTK, SERINC2, BIRC3, HMOX1, MOGAT2, COLGALT1, UGT2B11, EFR3B, INHBE, MTMR8, NOMO3, SLC19A2, OSBPL10, UXT, KLRK1, SMIM20, ADO, DAPK3, C21orf58, TMEM63B, LRRC8D, NAT2, H1-2, NEURL1B, SKA1, C4orf46, CDYL2, PSME3IP1, WDR5, APEX1, KCNH2, ZNF829, FGFR3, SVIL, SCPEP1, FAM76A, KCTD18, TMCO4, HMGB3, CDC37L1, TNRC6A, STYXL1, C9orf152, FTH1, TMEM177, ZNF506, DEFB132, VPS11, ERO1B, SPTLC1, PSIP1, BTN3A3, UBTD1, AKAP9, LRRC39, MCCC2, STAMBP, RNF7, TMED9, PATE2, LGALS3BP, PRSS23, SULT2B1, ZNF43, EPB41L4B, MIMS2, TMEM222, NOL9, AMD1, SLC20A1, HNRNPM, SOCS2, PTDSS2, SLC16A1, RNASET2, PIGV, HS6ST1, SLITRK5, CYRIA, SYDE2, SAR1B, LAMA3, PPM1A, ZNF136, TMEM185B, LAMP1, CA13, CCDC47, POLR2G, BCAS1, RAB40C, CCT6B, PSD4, TAF4B, VPS37A, MAP7, RB1CC1, ZNF251, CYB5R3, ZNF165, RABL6, CSNK1D, SPRYD4, H1-5, ADAMTS15, NACC2, TRIOBP, ATF4, SERPINE2, NAT1, ZNF492, SKOR1, SH3RF1, BIRC2, RANGRF, DEGS1, FDXR, PKMYT1, PGM1, SMPDL3A, RAD51, IQSEC2, SORT1, SPECC1L, HES4, FAM153A, SLC45A2, SPARCL1, B3GLCT, EIF4G3, TMEM18, CHST14, LGALSL, LIMK1, GALNT18, ACAD11, SLC2A12, HMGN2, RND3, PRKX, LSM11, FKBP1A, CLIC4, CDC34, VIRMA, KICS2, OCIAD2, SPON2, AGA, GATA2, FABP6, SSBP4, PPFIA2, TMEM140, TGIF1, RDH11, CDIN1, PDE10A, RASEF, NUDT1, R3HCC1L, PRKCA, BSDC1, VCPKMT, ASAH2B, GAS2L1, SNX3, ZMPSTE24, MEX3B, ATP6V0D1, TTLL1, AADAT, CCNA2, FHIT, IBA57, MMP16, ZNF682, P3H4, LRRC26, TFAP4, IGIP, PRRT3, TBC1D14, OSBPL2, DHX29, SH3GLB1, GPS1, TLE1, BTG3, POLD3, BLM, ACTL8, HMBS, USPL1, PALD1, NIPA1, MAPRE3, TSPAN5, TRIM49, ARHGAP19, ASAH1, CSRP1, SORL1, NR6A1, PNPLA8, ATP6AP1, NMU, WDR77, ST7, ZMIZ2, ASAP2, MBP, PYCR1, RECK, PLA2G7, PIM3, PLA2G4D, SLC2A8, BCAP31, LSM4, MROH1, PSMD13, CHORDC1, C18orf54, FN1, CDKN3, CCNB1IP1, FAM8A1, HSP90B1, CTH, PDCD6, DHRS2, CHCHD4, PCDH1, NUDCD3, CERK, PANK1, ARRB2, FSCN2, PWWP2B, RHOBTB3, E2F7, TP53, AUH, PCYOX1, ZIC2, AP3B1, BUD23, RLF, ZNF703, TPMT, ENDOD1, RPS19BP1, CETN3, TRIB3, RBM4, SELENOM, TCTN1, GLO1, DUSP16, CWC22, DIP2A, ETV3, ATP6V0E1, SACS, FBXO4, PPCDC, SESN2, CDCA3, HMG20B, DTX3L, ERGIC2, MORC3, SLBP, ARHGEF10, IVNS1ABP, MMP15, H2BC11, SETD3, METTL27, ACADS, ABHD14B, SLC9D1, TMPO, HSP90AA1, KATNB1, POMP, ST8SIA4, GCAT, PPARD, C5orf34, MARVELD1, GREB1, EGR1, ANKRD36C, LRP10, PABIR2, PEG10, CAMKK2, PANX2, NPTX2, PCYT1A, ABHD4, SPTSSA, EIF3H, RAB31, SERPINB5, TMEM160, ZNF736, STYXL2, GADD45G, CDIP1, H1-0, DCTN4, CYP51A1, CLUH, FN3KRP, SDSL, RNF135, TNFSF15, MAL2, CNTNAP2, PRKD1, SHPK, SLC6A12, PKNOX1, KCNQ2, EFHC2, FAM53A, PCK2, ACSL6, NEK1, TMTC2, FTCD, KIAA0040, MID2, MEGF8, ARHGEF39, ACSL1, HMGB2, NLGN4Y, CLYBL, RNF11, GPX8, KLHDC8B, ZNF33B, SAGE1, TBC1D10A, B9D1, VARS1, ZFAND1, DRC8, SCGB2A1, PPP1R1B, KNG1, SLC38A11, CDC42BPG, MAP2K6, D2HGDH, ZNF404, NEXN, JAKMIP1, YEATS4, ID2, TMEM238, CENPU, CDC6, PPP1R3F, ETHE1, NPC1, SLC38A10, RNF8, PCMTD1, MKRN3, EIF2S3B, UQCC1, MAP3K21, RHOD, HBE1, MEAF6, IRS1, POC1B, ISOC1, REEP5, POTEF, RTN4IP1, CCDC80, POLQ, AHSG, FASN, ZSCAN12, SIRPA, CYLD, TOR4A
Column: elife-59654-fig4-data2.xlsx-Source_Data_4-Source_Data_4_Binding_Status_of_all_significantly_differentially_expressed_genes_in_HNRNPM_knockdown
Caption: in both shRNA conditions in expression levels during HNRNPM depletion in either knockdown condition (**Figure 4—source data 2**)  Binding status of all significantly differentially expressed genes in HNRNPM knockdown

Genes (97): CLASP1, OSBPL9, GALK2, RNPS1, PPP2R3B, CCDC186, FIP1L1, RAC1, ZNF107, DGUOK, SETD5, POMT1, GMPR2, CD46, DICER1, ZNF195, SEC24C, EI24, NME6, CELF1, TBC1D15, ALS2, CCDC144A, ATM, BRD1, DLG1, CLK4, KIAA1191, ZNF304, NAP1L1, NISCH, PRMT7, WIPI2, CLSTN1, KDM4C, DOCK7, APIP, APLP2, MAP4K4, SLC35F5, ZNF548, ARMCX5, PRKAB2, MAPK9, HNRNPR, APMAP, RPS15A, SCAMP1, ARHGAP10, HP1BP3, BID, EXOG, USP33, ESRP1, CPNE1, KRABD4, KAT6A, RBSN, PROSER1, CPS1, RYK, ZNF621, ZNF239, ZNF772, PLEKHA3, SZRD1, ILK, MTERF4, RABGEF1, SLC37A3, GRB10, DCUN1D4, ZNF605, ZDHHC16, GALNT11, POFUT2, EMSY, NAP1L4, SCLY, AUH, ABHD18, PI4KB, FANCI, PICALM, RBM12B, SPATA7, EED, PATZ1, NSD2, TBC1D1, ZDHHC21, ZFP62, WDR35, MYO1B, MRPL33, ENC1, CNOT2
Column: elife-59654-fig4-data3.xlsx-Source_Data_5-Source_Data_5_Binding_Status_of_Significantly_Changed_Skipped_Exon_Events
Caption: 135 identified events were found in genes that were bound by HNRNPM (Figure 4C, **Figure 4—source data 3**)  Binding status of significantly changed skipped exon events

Genes (98): ZDHHC16, PLEKHA3, PI4KB, GRB10, SEC24C, ZNF621, APMAP, NAP1L4, SLC35F5, NME6, RAC1, HNRNPR, SZRD1, BID, ATM, MRPL33, TBC1D15, POFUT2, ZNF605, PRKAB2, KAT6A, ZNF195, ZNF107, ESRP1, HP1BP3, PRRC2B, CLASP1, SCAMP1, APLP2, ZNF772, GALK2, MYO1B, WDR35, GMPR2, ZFP62, PRMT7, APIP, SCLY, DCUN1D4, DGUOK, ZNF548, RYK, CCDC186, ZDHHC21, WIPI2, ALS2, RNPS1, EI24, DOCK7, PICALM, RPS15A, ARMCX5, KDM4C, PPP2R3B, FIP1L1, MAPK9, KIAA1191, PATZ1, DICER1, NISCH, FANCI, CNOT2, RBM12B, NSD2, DLG1, CD46, GALNT11, CELF1, PROSER1, POMT1, EED, KRABD4, RABGEF1, ILK, OSBPL9, USP33, ZNF239, SLC37A3, ZNF304, EXOG, CCDC144A, RBSN, ARHGAP10, EMSY, TBC1D1, SPATA7, MTERF4, ABHD18, CLSTN1, NAP1L1, SETD5, MAP4K4, ENC1, CPS1, CPNE1, BRD1, AUH, CLK4
Column: elife-59654-fig4-data3.xlsx-Source_Data_5-Unnamed_1
Caption: 135 identified events were found in genes that were bound by HNRNPM (Figure 4C, **Figure 4—source data 3**)  Binding status of significantly changed skipped exon events

Paper: PMC8346284
